Paper: PMC7424529
Source: Rummagene, which extracts columns of genes from supplementary tables. Genes are given as human symbols even where the study used another organism, and not in the table's order.

Column: 41467_2020_17454_MOESM5_ESM.xlsx-Annotation-Input_ID; 41467_2020_17454_MOESM5_ESM.xlsx-Annotation-Gene_Symbol
Caption: at div 52. We identified four major cell clusters (RGC, Neuron, IPC, Astrocyte) and 2**3**  Supplementary Data 3
Genes (59): ATOX1, ATP6V1F, BEX1, CALM2, CALR, CCDC167, CCN2, CD24, CD63, CD99, COX7C, DDAH2, DYNLL1, DYNLRB1, EFNB3, FTH1, FZD3, GNB2, GNG5, GPM6B, GTF2H5, GUK1, H3-3B, HSPB1, ID2, IGFBP2, ITM2B, LAMTOR4, LY6H, MDK, MEST, MYL6, NDUFA3, NDUFB1, NFIA, NICOL1, NLRP1, NNAT, NREP, NTRK2, OST4, PFN2, POLR2L, PRDX5, PRXL2A, PTN, RCN1, RDX, SEC11A, SEC61G, SELENOW, SH3BGRL3, TMEM256, TMSB10, TOMM7, TPBG, TTR, UQCR11, ZIC1

Column: 41467_2020_17454_MOESM4_ESM.xlsx-Annotation-Input_ID; 41467_2020_17454_MOESM4_ESM.xlsx-Annotation-Gene_Symbol
Caption: reads from both unaffected and affected COs, and analyzed ~10,000 single cells at div 5**2**  Supplementary Data 2
Genes (65): BASP1, BTF3, CCND2, CENPF, CENPV, CHCHD2, CKB, CKS2, CNBP, DEK, DOK5, EEF2, EFNB2, EGR1, EMX2, FOXG1, FXYD6, H2AZ1, H4C3, HES1, HES5, HMGA1, HMGB1, HMGB3, HMGN3, HNRNPA3, HNRNPH1, HNRNPR, ID4, IER2, LHX2, LUC7L3, MAP1B, MEIS2, MPPED2, NAP1L1, NCAM1, NONO, NOP53, NPM1, PABPC1, PAX6, PCLAF, PFDN4, PHIP, PHLDA1, PPA1, RACK1, SFPQ, SFRP1, SKA2, SMC4, SNRPB, SOX11, SOX2, SRSF7, SYNE2, TCF4, TMSB4X, TOP2A, TUBB2B, YBX1, YWHAZ, ZFP36L1, ZNF706
